Gene lists read by software from the paper's tables and supplementary files (Rummagene). Names were converted to human gene symbols, whatever the organism studied; row order is not kept.

Genes (796): ABHD2, ABRACL, ACAA2, ACAT2, ACTN4, ADIRF, ADRA2C, AGPAT2, AGR2, AHNAK, AIMP2, AK2, AKR1B1, AKR1B10, AKR1C2, AKR1C3, AKR7A3, ALCAM, ALDH1B1, ALDH3A1, ALDH3A2, ALYREF, AMACR, AMOT, ANGPTL4, ANKRD11, ANKRD12, ANKRD29, ANKRD37, ANKRD40CL, ANLN, ANP32E, ANXA2, ANXA3, AOPEP, APCDD1, APOBEC1, APOC2, APOE, APOL6, AREG, ARF4, ARG2, ARHGAP11A, ARHGAP18, ARHGEF39, ARID3A, ARID5B, ARL6IP1, ARLN, ASB4, ASF1B, ASH1L, ASPM, ASPSCR1, ASS1, ATAD2, ATP1B1, ATP2B1, ATP5MC1, ATP6V0B, ATP6V0E2, ATRX, AURKA, AURKB, AZGP1, B4GALT1, BAMBI, BARD1, BCL2L12, BCL2L15, BHLHE40, BIK, BIRC5, BPTF, BRD4, BRD7, BRI3BP, BTG1, BTG3, BUB1, BUB3, C12orf75, C19orf33, C1orf21, CA6, CA9, CACYBP, CALML3, CAPG, CAPN2, CAPN6, CASP1, CATSPER1, CCDC186, CCL14, CCL20, CCNA2, CCNB1, CCNB2, CCND1, CCND3, CCPG1, CD5, CD68, CD99, CDA, CDC20, CDC42EP3, CDC42EP5, CDC45, CDC6, CDCA3, CDCA4, CDCA5, CDCA7, CDCA8, CDHR1, CDK1, CDKN1A, CDKN3, CDT1, CDX2, CEACAM5, CEACAM6, CEBPG, CELF1, CEMIP, CEMIP2, CENPA, CENPF, CENPH, CENPK, CENPM, CENPN, CENPW, CENPX, CEP55, CES2, CFDP1, CHAF1B, CHCHD10, CHEK1, CHP2, CHTF18, CIAO2B, CILK1, CISD3, CKAP2, CKAP5, CKB, CKLF, CKS1B, CKS2, CLDN3, CLDN4, CLDN7, CMC2, CMIP, CMSS1, CNIH4, COL9A3, COLGALT2, COMTD1, COTL1, COX7A2, COXFA4L3, CRYZ, CST1, CST6, CTNNAL1, CTSD, CYCS, CYP17A1, CYP1A1, CYP2W1, CYP4X1, CYP51A1, DACH1, DBN1, DBNDD2, DBP, DDIT3, DDIT4, DDT, DDX21, DDX39A, DDX46, DEFA5, DEFA6, DEK, DEPDC7, DHCR7, DHFR, DIO3, DKK3, DKK4, DLGAP5, DNAJC3, DNAJC9, DNMT1, DONSON, DPEP1, DRD2, DSCC1, DSN1, DSP, DTD1, DTL, DTYMK, DUT, DYNC2I2, E2F1, EBNA1BP2, EBP, ECM1, EFCAB14, EGLN3, EIF1, EIF3A, EIF4EBP1, EIF5, EIF5A2, ENO1, ENO2, ENPP3, EPB41L2, EPHB6, EPRS1, EREG, ERO1A, ERP27, ERVMER34-1, ETHE1, EXOSC8, FABP1, FABP12, FABP3, FABP5, FAM111B, FAM13A, FAM178B, FAM3D, FANCI, FASN, FAT4, FDPS, FEN1, FERMT1, FGF19, FGF20, FGL2, FHL2, FILIP1L, FLNB, FN1, FNBP4, FOLR1, FOS, FOXM1, FOXQ1, FUS, FXYD3, GAD1, GARS1, GBE1, GCC2, GCHFR, GCNT3, GDF15, GFPT1, GGCT, GGH, GINS2, GLIPR1, GLRX, GLUL, GMFG, GMNN, GNAI1, GOLGA2, GOLGA4, GOLGB1, GOLIM4, GPA33, GPI, GPR155, GPR15LG, GPR161, GPRC5A, GPSM2, GPT2, GRM8, GSN, GSTP1, GZMB, H1-10, H1-2, H2AC25, H2AC6, H2AJ, H2AX, H2AZ1, H2AZ2, H2BC5, H4C3, HAAO, HAT1, HELLS, HEPH, HERPUD1, HES4, HES6, HILPDA, HJURP, HKDC1, HMGB1, HMGB2, HMGB3, HMGCS1, HMGCS2, HMGN2, HMMR, HNRNPA3, HNRNPAB, HNRNPU, HPDL, HPRT1, HPS4, HS6ST1, HSP90AA1, HSP90B1, HSPH1, HUNK, ID1, ID3, IDI1, IER3, IFI27, IFI6, IFITM3, IFRD1, IGFBP2, IGFBP4, IL2RG, IL32, ILF2, INHBB, INSIG1, IRS2, ISG15, ISG20, ITGB3BP, ITPKA, ITPR2, JPT1, JUN, KCNK6, KDM5B, KIF20B, KIF22, KIF23, KIF4A, KIF5B, KIFC1, KITLG, KLF4, KLF6, KLK1, KLK4, KLK6, KMT2A, KNSTRN, KPNA2, KPNB1, KREMEN1, KRT19, KRT20, KRT8, KRT81, KTN1, LBR, LCN2, LDHA, LEMD1, LGALS1, LGALS2, LGALS3, LGALS4, LIG1, LIMA1, LIN7A, LMAN1, LMNB1, LPCAT2, LPP, LPXN, LRATD1, LRRC58, LRRC59, LRRFIP1, LSM4, LTB, LYPD8, LYZ, MACC1, MAD2L1, MAFG, MALL, MAN2A1, MAOA, MAP1LC3B, MAP3K20, MCM2, MCM3, MCM4, MCM5, MCM6, MCM7, MDK, ME1, MED10, MESP1, METRN, MGST3, MKI67, MLEC, MME, MND1, MPC1, MPP1, MPZL2, MRPS6, MSH2, MSMO1, MT-ATP6, MT-CO1, MT-CO2, MT-CO3, MT-CYB, MT-ND1, MT-ND2, MT-ND3, MT-ND4, MT-ND4L, MT-ND5, MT3, MTDH, MTHFD2, MTPN, MUC13, MUC17, MUC20, MUC3A, MUCL1, MVD, MYBL2, MYC, MYDGF, MYH7B, MYL9, MYO10, MZT1, NASP, NCAPD2, NCAPD3, NCAPG2, NDC80, NDNF, NDRG1, NDUFA6, NECTIN3, NEDD9, NEK2, NEURL3, NFE2L3, NHERF1, NKD1, NMB, NME1, NMNAT3, NOP16, NOTUM, NRM, NSD3, NUCKS1, NUCLEOLIN, NUDT1, NUDT8, NUF2, NUPR1, NUSAP1, OAS1, ODC1, OIP5, OLFM4, ORC6, OSBPL6, OSGIN1, OXR1, P4HA1, PA2G4, PAM, PAQR8, PARM1, PARP14, PATJ, PBK, PCK1, PCLAF, PCNA, PCP4, PDCD5, PDXK, PDZK1IP1, PDZRN3, PFDN2, PFKP, PFN1, PGAM1, PGK1, PGP, PHF1, PHGDH, PHGR1, PHLDA2, PIGC, PIGQ, PIM1, PKIG, PKMYT1, PLA1A, PLAC8, PLCB4, PLEKHB1, PLK1, PLLP, PLOD2, PLP2, PLTP, PMAIP1, PNISR, PNMT, PNN, POC1A, POLA2, POLD2, POLD3, POLD4, POLE4, POLR2J3, POLR3K, PPARA, PPFIBP1, PPP1R14D, PRAC1, PRC1, PRCP, PRDX5, PRKDC, PROX1, PRR13, PRRC2C, PRSS2, PRSS21, PRSS22, PRSS23, PRSS3, PRSS33, PRSS56, PRSS8, PRTFDC1, PSAT1, PTK7, PTMA, PTPRO, PTTG1, PXK, PXMP2, PYGB, RAB11FIP1, RAB30, RAB5IF, RAB6A, RACGAP1, RAD21, RAD51, RAD51AP1, RAMP1, RANBP1, RASGRF1, RBCK1, RBM47, RBP1, RBP2, RCN1, RECQL4, REXO2, RFC2, RFC3, RFC4, RGCC, RGMB, RGS10, RHOBTB3, RHOC, RHOQ, RIOK3, RMI2, RNF26, ROCK2, RPA3, RPL23, RPL39L, RPS17, RPS20, RPS26, RPS27L, RPS6KA3, RRBP1, RRM1, RRM2, RTKN2, RUNX1, S100A10, S100A11, S100A14, S100A4, S100A6, S100P, SAC3D1, SACK1D, SAT1, SCD, SDCBP2, SDF2L1, SEC11C, SELENOP, SERPINA1, SERPINE2, SERPINI1, SESN3, SET, SFN, SFPQ, SFRP5, SH3BGRL3, SIVA1, SKA2, SLBP, SLC11A2, SLC12A2, SLC16A3, SLC1A5, SLC25A36, SLC26A3, SLC2A1, SLC2A12, SLC31A1, SLC3A2, SLC40A1, SLC51A, SLC5A3, SLC67A1, SLC6A6, SLC6A8, SLC7A7, SLC7A8, SLCO3A1, SMAD1, SMC1A, SMC4, SMIM24, SMOC2, SNRNP25, SNRPB, SNRPG, SNX10, SORBS1, SORBS2, SORL1, SOX4, SOX9, SP5, SPAG1, SPAG9, SPC25, SPINK1, SPTBN1, SQLE, SRM, SRPK1, SRPX, SRRM2, SRSF3, STARD3, STC2, STK4, STMN1, STRIT1, STX16, SYK, SYT1, SYTL2, TACC1, TACC3, TAGLN2, TCF7, TEDC2, TENT4B, TESC, TFDP1, TFF1, TFF2, TFF3, TFRC, THOC3, TIMP1, TK1, TM4SF1, TM4SF20, TM4SF5, TMCC1, TMEM106C, TMEM141, TMEM208, TMEM265, TMEM52, TMEM54, TMEM9, TMF1, TMPO, TMPRSS4, TNFRSF11B, TNFRSF12A, TNRC6B, TOMM40, TOMM5, TOP2A, TPI1, TPPP3, TPSG1, TPX2, TRIB3, TRIM31, TRIM56, TRIP13, TROAP, TSC22D1, TSPAN1, TSPAN11, TSPAN13, TSPAN5, TTC3, TTC31, TUBA1B, TUBA1C, TUBA4A, TUBB, TUBB3, TUBB4B, TUBG1, TXNIP, TXNRD1, TYMS, UACA, UBE2C, UBE2S, UBE2T, UGGT1, UNC93A, UPK3A, UPP1, UQCC3, VEGFA, VRK1, WDR76, WNT6, WSB1, XIAP, YBX2, YPEL3, ZAP70, ZBTB38, ZBTB7A, ZC3H13, ZFP36L1, ZFP36L2, ZG16B, ZKSCAN1, ZMYND8, ZNF215, ZNF263, ZNF292, ZNRF3, ZWINT
Column: 42003_2023_5562_MOESM4_ESM.xlsx-markers-Unnamed_0
Caption: Single-cell analysis was performed to identify the differentiation lineages of POU5F1-positive cells. Overall, 8,**2**  Supplementary Data 2

Genes (777): ABHD2, ABRACL, ACAA2, ACAT2, ACTN4, ADIRF, ADRA2C, AGPAT2, AGR2, AHNAK, AIMP2, AK2, AKR1B1, AKR1B10, AKR1C2, AKR1C3, AKR7A3, ALCAM, ALDH1B1, ALDH3A1, ALDH3A2, ALYREF, AMACR, AMOT, ANGPTL4, ANKRD11, ANKRD12, ANKRD29, ANKRD37, ANKRD40CL, ANLN, ANP32E, ANXA2, ANXA3, AOPEP, APCDD1, APOBEC1, APOC2, APOE, APOL6, AREG, ARF4, ARG2, ARHGAP11A, ARHGAP18, ARHGEF39, ARID3A, ARID5B, ARL6IP1, ARLN, ASB4, ASF1B, ASH1L, ASPM, ASPSCR1, ASS1, ATAD2, ATP1B1, ATP2B1, ATP5MC1, ATP6V0B, ATP6V0E2, ATRX, AURKA, AURKB, AZGP1, B4GALT1, BAMBI, BARD1, BCL2L12, BCL2L15, BHLHE40, BIK, BIRC5, BPTF, BRD4, BRD7, BRI3BP, BTG1, BTG3, BUB1, BUB3, C12orf75, C19orf33, C1orf21, CA6, CA9, CACYBP, CALML3, CAPG, CAPN2, CAPN6, CASP1, CATSPER1, CCDC186, CCL20, CCNA2, CCNB1, CCNB2, CCND1, CCND3, CCPG1, CD5, CD68, CD99, CDA, CDC20, CDC42EP3, CDC42EP5, CDC45, CDC6, CDCA3, CDCA4, CDCA5, CDCA7, CDCA8, CDHR1, CDK1, CDKN1A, CDKN3, CDT1, CDX2, CEACAM5, CEACAM6, CEBPG, CELF1, CEMIP, CEMIP2, CENPA, CENPF, CENPH, CENPK, CENPM, CENPN, CENPW, CENPX, CEP55, CES2, CFDP1, CHAF1B, CHCHD10, CHEK1, CHP2, CHTF18, CIAO2B, CILK1, CISD3, CKAP2, CKAP5, CKB, CKLF, CKS1B, CKS2, CLDN3, CLDN4, CLDN7, CMC2, CMIP, CMSS1, CNIH4, COL9A3, COLGALT2, COMTD1, COTL1, COX7A2, COXFA4L3, CRYZ, CST1, CST6, CTNNAL1, CTSD, CYCS, CYP17A1, CYP1A1, CYP2W1, CYP4X1, CYP51A1, DACH1, DBN1, DBNDD2, DBP, DDIT3, DDIT4, DDT, DDX21, DDX39A, DDX46, DEFA5, DEFA6, DEK, DEPDC7, DHCR7, DHFR, DIO3, DKK3, DKK4, DLGAP5, DNAJC3, DNAJC9, DNMT1, DONSON, DPEP1, DRD2, DSCC1, DSN1, DSP, DTD1, DTL, DTYMK, DUT, DYNC2I2, E2F1, EBP, ECM1, EFCAB14, EGLN3, EIF1, EIF3A, EIF4EBP1, EIF5, EIF5A2, ENO1, ENO2, ENPP3, EPB41L2, EPHB6, EPRS1, EREG, ERO1A, ERP27, ERVMER34-1, ETHE1, EXOSC8, FABP1, FABP5, FAM111B, FAM13A, FAM178B, FAM3D, FANCI, FASN, FDPS, FEN1, FERMT1, FGF19, FGF20, FGL2, FHL2, FILIP1L, FLNB, FN1, FNBP4, FOLR1, FOS, FOXM1, FOXQ1, FUS, FXYD3, GAD1, GBE1, GCC2, GCHFR, GCNT3, GDF15, GFPT1, GGCT, GGH, GINS2, GLIPR1, GLRX, GLUL, GMFG, GMNN, GNAI1, GOLGA2, GOLGA4, GOLGB1, GOLIM4, GPA33, GPI, GPR155, GPR15LG, GPR161, GPRC5A, GPSM2, GPT2, GRM8, GSN, GSTP1, GZMB, H1-10, H1-2, H2AC25, H2AC6, H2AJ, H2AX, H2AZ1, H2AZ2, H2BC5, H4C3, HAAO, HAT1, HELLS, HEPH, HERPUD1, HES4, HES6, HILPDA, HJURP, HKDC1, HMGB1, HMGB2, HMGB3, HMGCS1, HMGCS2, HMGN2, HMMR, HNRNPA3, HNRNPAB, HNRNPU, HPDL, HPRT1, HPS4, HS6ST1, HSP90AA1, HSP90B1, HSPH1, HUNK, ID1, ID3, IDI1, IER3, IFI27, IFI6, IFITM3, IFRD1, IGFBP2, IGFBP4, IL2RG, IL32, ILF2, INHBB, INSIG1, IRS2, ISG15, ISG20, ITGB3BP, ITPKA, ITPR2, JPT1, JUN, KCNK6, KDM5B, KIF20B, KIF22, KIF23, KIF4A, KIF5B, KIFC1, KITLG, KLF4, KLF6, KLK1, KLK4, KLK6, KMT2A, KNSTRN, KPNA2, KPNB1, KREMEN1, KRT19, KRT20, KRT8, KTN1, LBR, LCN2, LDHA, LEMD1, LGALS1, LGALS2, LGALS3, LGALS4, LIG1, LIMA1, LIN7A, LMAN1, LMNB1, LPCAT2, LPP, LPXN, LRATD1, LRRC58, LRRC59, LRRFIP1, LSM4, LTB, LYPD8, LYZ, MACC1, MAD2L1, MAFG, MALL, MAN2A1, MAOA, MAP1LC3B, MAP3K20, MCM2, MCM3, MCM4, MCM5, MCM6, MCM7, MDK, ME1, MED10, MESP1, METRN, MGST3, MKI67, MLEC, MME, MND1, MPC1, MPP1, MPZL2, MRPS6, MSH2, MSMO1, MT-ATP6, MT-CO1, MT-CO2, MT-CO3, MT-CYB, MT-ND1, MT-ND2, MT-ND3, MT-ND4, MT-ND4L, MT-ND5, MT3, MTDH, MTHFD2, MTPN, MUC13, MUC17, MUC20, MUC3A, MUCL1, MVD, MYBL2, MYC, MYDGF, MYH7B, MYL9, MYO10, MZT1, NASP, NCAPD2, NCAPD3, NCAPG2, NDC80, NDRG1, NDUFA6, NECTIN3, NEDD9, NEK2, NEURL3, NFE2L3, NHERF1, NKD1, NMB, NME1, NMNAT3, NOP16, NOTUM, NRM, NSD3, NUCKS1, NUCLEOLIN, NUDT1, NUDT8, NUF2, NUPR1, NUSAP1, OAS1, ODC1, OIP5, OLFM4, ORC6, OSBPL6, OSGIN1, OXR1, P4HA1, PAM, PAQR8, PARM1, PARP14, PATJ, PBK, PCK1, PCLAF, PCNA, PCP4, PDCD5, PDXK, PDZK1IP1, PDZRN3, PFDN2, PFKP, PFN1, PGAM1, PGK1, PGP, PHF1, PHGDH, PHGR1, PHLDA2, PIM1, PKIG, PKMYT1, PLA1A, PLAC8, PLCB4, PLEKHB1, PLK1, PLOD2, PLP2, PLTP, PMAIP1, PNISR, PNMT, PNN, POC1A, POLA2, POLD2, POLD3, POLD4, POLE4, POLR2J3, POLR3K, PPARA, PPFIBP1, PPP1R14D, PRAC1, PRC1, PRCP, PRDX5, PRKDC, PROX1, PRR13, PRRC2C, PRSS2, PRSS22, PRSS23, PRSS3, PRSS56, PRSS8, PRTFDC1, PSAT1, PTK7, PTMA, PTPRO, PTTG1, PXK, PXMP2, PYGB, RAB11FIP1, RAB30, RAB5IF, RAB6A, RACGAP1, RAD21, RAD51, RAD51AP1, RAMP1, RANBP1, RASGRF1, RBCK1, RBM47, RBP1, RBP2, RCN1, RECQL4, REXO2, RFC2, RFC3, RFC4, RGCC, RGMB, RGS10, RHOBTB3, RHOC, RHOQ, RIOK3, RMI2, RNF26, ROCK2, RPA3, RPL23, RPL39L, RPS17, RPS20, RPS26, RPS27L, RPS6KA3, RRBP1, RRM1, RRM2, RTKN2, RUNX1, S100A10, S100A11, S100A14, S100A4, S100A6, S100P, SAC3D1, SACK1D, SAT1, SCD, SDCBP2, SDF2L1, SEC11C, SELENOP, SERPINA1, SERPINE2, SERPINI1, SESN3, SET, SFN, SFPQ, SFRP5, SH3BGRL3, SIVA1, SKA2, SLBP, SLC11A2, SLC12A2, SLC16A3, SLC1A5, SLC25A36, SLC26A3, SLC2A1, SLC2A12, SLC31A1, SLC3A2, SLC40A1, SLC51A, SLC5A3, SLC67A1, SLC6A6, SLC6A8, SLC7A7, SLC7A8, SLCO3A1, SMAD1, SMC1A, SMC4, SMIM24, SMOC2, SNRNP25, SNRPB, SNRPG, SNX10, SORBS1, SORBS2, SORL1, SOX4, SOX9, SP5, SPAG1, SPAG9, SPC25, SPINK1, SPTBN1, SQLE, SRM, SRPK1, SRPX, SRRM2, SRSF3, STARD3, STC2, STK4, STMN1, STRIT1, STX16, SYK, SYT1, SYTL2, TACC1, TACC3, TAGLN2, TCF7, TEDC2, TENT4B, TESC, TFDP1, TFF1, TFF2, TFF3, TFRC, THOC3, TIMP1, TK1, TM4SF1, TM4SF20, TM4SF5, TMCC1, TMEM106C, TMEM141, TMEM208, TMEM265, TMEM52, TMEM54, TMEM9, TMF1, TMPO, TMPRSS4, TNFRSF11B, TNFRSF12A, TNRC6B, TOMM40, TOMM5, TOP2A, TPI1, TPPP3, TPX2, TRIB3, TRIM31, TRIM56, TRIP13, TROAP, TSC22D1, TSPAN1, TSPAN13, TSPAN5, TTC3, TUBA1B, TUBA1C, TUBA4A, TUBB, TUBB3, TUBB4B, TUBG1, TXNIP, TXNRD1, TYMS, UACA, UBE2C, UBE2S, UBE2T, UGGT1, UNC93A, UPK3A, UPP1, UQCC3, VEGFA, VRK1, WDR76, WNT6, WSB1, XIAP, YBX2, YPEL3, ZAP70, ZBTB38, ZBTB7A, ZC3H13, ZFP36L1, ZFP36L2, ZG16B, ZKSCAN1, ZMYND8, ZNF292, ZNRF3, ZWINT
Column: 42003_2023_5562_MOESM4_ESM.xlsx-markers-gene
Caption: Single-cell analysis was performed to identify the differentiation lineages of POU5F1-positive cells. Overall, 8,**2**  Supplementary Data 2

Genes (6): CD44, ITGA2B, LGR5, POU5F1, PROM1, PTPRC
Column: 42003_2023_5562_MOESM1_ESM.docx-1-Target
Caption: Fig. 2a and details of the respective treatment regimens are shown in Supplementary Table **S1**  Supplementary Information

Genes (6): BAMBI, CASP9, CTLA4, GAPDH, NKD1, POU5F1
Column: 42003_2023_5562_MOESM1_ESM.docx-3-Target_gene
Caption: Fig. 2a and details of the respective treatment regimens are shown in Supplementary Table **S1**  Supplementary Information

Paper: PMC10667365
